Gene lists read by software from the paper's tables and supplementary files (Rummagene). Names were converted to human gene symbols, whatever the organism studied; row order is not kept.

Genes (1057): A1BG, AATF, ABCA3, ABCC1, ABCC11, ABCD3, ABHD14A, ABHD15, ABHD16B, ABHD8, ABTB1, ABTB3, ACAP3, ACOT2, ACOXL, ACP1, ACSS3, ACTN1, ACTR3C, ACYP2, ADA, ADAMTS13, ADARB1, ADD3, ADIRF, AGA, AHCTF1, AHDC1, AIMP1, AK6, AKNA, ALCAM, ALKBH4, ALOX12B, ALPK1, AMIGO2, AMIGO3, ANAPC10, ANAPC13, ANAPC16, ANGEL2, ANGPTL4, ANKMY1, ANKRD12, ANP32A, ANTKMT, ANXA7, AP2B1, AP4M1, APBB3, APCDD1, APOL1, APPBP2, ARAP1, ARHGAP4, ARIH1, ARL10, ARMC6, ARPC4, ARPC5L, ARSB, ASCL5, ASPHD1, ATF5, ATN1, ATP2C2, ATP6V1G2, ATP8B4, ATRAID, ATRIP, AVPI1, AVPR2, B3GALT9, B3GNT8, BCKDHA, BCL2L12, BOLA1, BOLA2, BOLA2B, BOP1, BRD2, BRF1, BRICD5, BTBD2, BUD23, BUD31, C12orf57, C14orf39, C16orf86, C19orf44, C19orf67, C1orf54, C3orf22, C4orf33, C5AR2, CABP7, CACNA1A, CACTIN, CACUL1, CAND2, CAPS, CARD11, CARD9, CARS2, CASC3, CASKIN1, CASKIN2, CBARP, CBLN3, CBS, CBY3, CCDC157, CCDC18, CCDC198, CCDC27, CCDC57, CCDC59, CCDC61, CCDC77, CCDC91, CCNJL, CCNL1, CCR10, CCT4, CD14, CD151, CD74, CDC34, CDH20, CDH23, CDHR5, CDK19, CDK6, CDKN2C, CDKN2D, CENPN, CENPT, CEP170, CEP43, CERS1, CFAP73, CFLAR, CHAD, CHAF1A, CHEK1, CHEK2, CHFR, CHI3L1, CHPF2, CHST12, CHST2, CIAO3, CIMAP1B, CIMIP2A, CKAP5, CLDN4, CLDND2, CLIP3, CLN3, CLRN1, CLUH, CNIH3, CNOT6, CNPY3, COL5A1, COLGALT1, COPS5, COQ5, CORO1B, CPT1B, CRACDL, CRELD2, CREM, CRIP1, CRIPT, CROCC2, CRYZ, CSNK1A1, CSNK1D, CTBS, CTCF, CTU2, CUL5, CXCR3, CXCR5, CYB5B, CYB5D1, CYP1B1, CYP20A1, CYP2A6, CYP2E1, DAPK3, DBF4, DBN1, DCAF13, DCAF16, DCAF6, DCHS1, DCK, DCPS, DDX31, DDX39A, DEF6, DELE1, DENND4B, DENND6A, DENND6B, DERL1, DESI1, DGLUCY, DHFR, DHX16, DHX8, DISP2, DNAAF1, DNAAF2, DNAH17, DNAJB1, DNAJC11, DNAJC17, DNAJC3, DNASE1L2, DOK1, DOK7, DPAGT1, DPM2, DRC8, DSE, DUSP6, DUT, DUX4, DYNC1LI1, EDEM1, EEIG1, EFHD2, EHD1, EIF1AD, EIF3G, EIF4E3, ELF1, ELMO3, ELMOD3, ELP5, EMILIN1, EML2, ENG, ENKD1, ENO3, ENTPD8, EOLA1, EPHX1, EPN1, EPRS1, EPS8L1, EPSTI1, ERCC1, ERCC6L2, ESCO1, EXOC3, EXOC5, EXOSC7, F2RL3, FADS2, FAF2, FAM117A, FAM120C, FAM151A, FAM222B, FAM3A, FAM89B, FANCF, FAS, FBXL17, FBXL6, FBXO25, FBXW4, FCGRT, FCHO1, FCRL3, FCRLB, FGD3, FGF22, FGFBP2, FHIP1B, FIGNL2, FKBP6, FLNA, FLNB, FLT4, FNDC11, FOXP1, FOXP3, FOXRED1, FSTL3, FUBP3, FUT4, FUT7, FXN, G6PC3, GAB3, GABPA, GABPB1, GADD45GIP1, GALNT1, GALNT6, GALNT9, GANC, GARIN5A, GART, GAS2, GASK1B, GCHFR, GET1, GFOD1, GJA4, GJB3, GJB5, GJD3, GLTPD2, GMIP, GNA11, GNA15, GNAI2, GOLGA6L7, GOSR1, GP5, GPANK1, GPR107, GPR150, GPR152, GPR174, GPR27, GPR42, GPR78, GPS1, GPT, GPX4, GRAMD1B, GRAMD2A, GRAP2, GRID2IP, GRIN1, GRIN3B, GRM6, GTF2IRD2B, GZMH, H1-7, H2AC18, H2AC19, H2BC12, H2BC15, H3-4, H4C12, H4C3, HAGHL, HARBI1, HARS1, HAS1, HAS3, HBS1L, HCFC1, HCFC1R1, HENMT1, HEXD, HFE, HHEX, HIP1R, HIRIP3, HLA-A, HLA-DPB1, HLA-DRB1, HMGN2, HNRNPA1, HNRNPD, HOOK2, HPCAL1, HPD, HRAS, HRNR, HSD17B1, HSPA12B, HSPA1A, HSPA1B, HSPA6, HSPB9, HSPG2, IARS1, ICAM3, IFFO2, IFI6, IFITM5, IFNAR1, IFT46, IGFALS, IGFLR1, IKZF2, IL17RC, IL17REL, IL18BP, IL3RA, IL5RA, ILF3, IMP3, INKA1, INO80C, INTS11, IPO5, IPO7, IQSEC1, IRF2BPL, IRS1, ITGB4, ITPKB, IZUMO4, JMJD8, JOSD2, JUND, KANK3, KAT7, KCMF1, KCNG2, KCNK7, KCNQ2, KCTD10, KCTD15, KDM4A, KIAA2013, KIF9, KIFC3, KLC2, KLF4, KLHDC10, KLHDC7B, KLHL14, KLHL21, KLLN, KRI1, KRT1, KRTAP10-11, KRTAP10-2, KRTAP16-1, KRTAP5-1, KRTAP5-2, KSR1, LAMA5, LAMTOR4, LAT, LCAT, LDLRAD2, LEFTY1, LEMD2, LENG9, LGALS1, LGALS3, LHPP, LILRB1, LIM2, LIME1, LIMK1, LIMS2, LINGO3, LINS1, LKAAEAR1, LMNB1, LPCAT1, LPXN, LRATD2, LRFN4, LRRC24, LRRC27, LRRC32, LRRC47, LRRC4B, LRRK1, LSG1, LUC7L2, LYPD4, MACROD1, MAF1, MAMDC4, MAN1B1, MAN2C1, MAP1S, MAP3K2, MAP3K6, MAPK12, MAPKAPK2, MAPKAPK3, MARVELD1, MATN1, MBD4, MCAM, MCAT, MCFD2, MCRIP2, ME3, MED13, MED17, MEMO1, METTL25, MFAP1, MFAP4, MFSD11, MFSD6L, MGST2, MIB2, MICA, MICAL3, MICOS10, MIDN, MIF, MIGA2, MINDY4B, MMAA, MMEL1, MMP9, MNMIP1, MNT, MOG, MPC2, MPG, MPND, MRGPRD, MRGPRE, MRRF, MSC, MSH3, MTHFS, MTNAP1, MTOR, MTX1, MUC5B, MUC6, MUTYH, MVK, MVP, MXD4, MXRA8, MYH7B, MYL5, MYO9A, MYOM1, NAAA, NAGK, NARF, NARS1, NBPF26, NCAPH2, NCR3, NDUFA13, NDUFC1, NDUFS8, NFYC, NIPAL1, NISCH, NIT1, NLRP6, NNAT, NOL9, NONO, NOP16, NOP2, NOP53, NOS3, NOTCH4, NOXO1, NPHP4, NPRL3, NR1D1, NR1D2, NR1H3, NRL, NRTN, NSD1, NSMCE2, NSMCE4A, NSUN5, NT5C, NTMT1, NTN3, NTSR1, NUDC, NUDT22, NUDT6, NUFIP2, NUP210, NUP62, NUTM2D, OAS1, OAS3, OAZ3, OGT, OOEP, OR1K1, OR2A4, OR2A42, OR2B11, OR2W3, OR5C1, ORAI2, ORC4, ORMDL3, OTUD7A, OVOL3, OXER1, OXSM, P2RX4, P2RY10, P2RY11, P2RY8, P4HA2, P4HTM, PALM3, PANK2, PANX1, PANX2, PARD3B, PARP10, PARP9, PATJ, PAX5, PC, PCED1A, PCIF1, PCOLCE, PDAP1, PDHX, PDIA2, PDK1, PDLIM1, PDLIM4, PDZD7, PDZK1IP1, PELI2, PELO, PET100, PEX11G, PEX14, PEX39, PGAM2, PGAP6, PGBD5, PGGHG, PGM1, PGRMC2, PHF12, PHPT1, PI4KA, PIGBOS1, PIH1D1, PIK3C3, PIK3CD, PIK3R4, PITPNB, PKHD1L1, PLAA, PLEKHG3, PLEKHJ1, PLEKHO2, PLIN4, PLPPR3, PLXNA4, PMFBP1, PMS1, PNMA8B, PNPLA7, POC1B-GALNT4, PODXL2, POLE4, POLI, POLR2H, POLR2J, POLR2J2, POLR3C, POR, PPARGC1B, PPFIA4, PPFIBP2, PPIL6, PPP1CA, PPP1R2, PPP1R7, PPP2R1B, PPP2R3B, PPP4R1, PRAM1, PRDM16, PRF1, PRH1, PRKCZ, PRKRIP1, PROB1, PROC, PRORP, PROZ, PRPF31, PRR19, PRR7, PRRT2, PRSS27, PRX, PRXL2B, PSD4, PSKH1, PSMG3, PSPN, PTGER2, PTOV1, PTP4A1, PTPN11, PTPN23, PTRHD1, PUSL1, PWP2, PYCR2, QSER1, QTGAL, RAB11FIP3, RAB1B, RAB33B, RAB35, RAB3IP, RAB43, RAD9A, RAI1, RALGAPA1, RALGPS2, RANBP1, RANBP2, RAP2C, RARRES2, RASA3, RASA4, RASA4B, RASSF1, RBM10, RBM27, RBM7, RBPJ, RCC1L, RCE1, RCOR2, RDH14, RELL2, RERE, RGS14, RGS19, RHBDF1, RHOA, RICTOR, RIMBP3C, RMND5A, RNF103-CHMP3, RNF138, RNF4, RNF40, ROM1, RPL13, RPL15, RPL37, RPS19, RPS2, RPS6KA2, RPS6KA5, RPS6KB2, RPSA, RSPH3, RTN4R, RUMY1, RUMY2, RUNDC1, RXRA, RYR1, S1PR4, SACS, SAR1A, SAR1B, SARDH, SBF1, SCARF1, SCARF2, SCN11A, SCRN1, SCYL2, SDCCAG8, SDHA, SEC22C, SELENOO, SELENOT, SEMA6B, SEPHS1, SERTAD2, SET, SETD7, SF3B3, SGMS1, SGMS2, SHISA3, SHISAL2A, SHLD2, SHQ1, SLC12A4, SLC16A7, SLC16A8, SLC20A2, SLC22A4, SLC25A29, SLC25A39, SLC25A5, SLC26A1, SLC27A5, SLC2A11, SLC30A1, SLC33A2, SLC34A3, SLC35A4, SLC39A9, SLC3A2, SLC4A1AP, SLC66A2, SLC68A1, SLC7A4, SLC9A6, SLC9B2, SLFN13, SLU7, SLX1B, SMARCB1, SMC6, SMIM10L1, SMIM32, SMPD4, SNAI3, SNAP47, SNAPC5, SNRNP70, SNTA1, SNU13, SNUPN, SNX22, SOCS2, SOD2, SOX30, SOX4, SP3, SPATA24, SPCS3, SPDYE11, SPDYE6, SPEN, SPI1, SPNS2, SPON2, SPOUT1, SPRTN, SPRYD3, SPSB3, SREBF2, SRGAP2B, SRPK1, SRPK3, SSC4D, SSR2, ST20-MTHFS, ST6GALNAC6, STAP2, STARD7, STBD1, STIP1, STRN, STUB1, STX16, STX1A, STX4, STX7, SUCLA2, SUMF1, SWSAP1, SYCE1, SYTL2, TACSTD2, TAF6L, TAF8, TANGO2, TAS1R1, TAS1R3, TAS2R39, TATDN1, TBC1D15, TBC1D2B, TBC1D31, TBC1D4, TC2N, TCEA2, TCF25, TCF4, TEDC1, TEKTIP1, TEN1, TENT5A, TERF2IP, TEX54, TG, THADA, THAP11, THAP3, THAP6, THBD, THEM6, THEMIS, THOC6, THTPA, TIAM1, TK1, TLNRD1, TMC8, TMED1, TMEM121, TMEM132D, TMEM132E, TMEM175, TMEM176A, TMEM176B, TMEM205, TMEM217, TMEM238, TMEM80, TMPO, TMPRSS6, TMX3, TNFAIP3, TNIK, TNXB, TONSL, TP53I13, TPGS1, TPP2, TRAF2, TRAF3, TRAPPC2L, TRAPPC9, TREX1, TRIM27, TRIM39, TRIOBP, TRIP11, TRIR, TRMU, TRO, TRPM2, TRPM7, TSC22D1, TSHZ1, TSNAXIP1, TSPAN4, TSSK3, TTC34, TTYH2, TUBGCP3, TWNK, TXNL1, TXNL4B, TYROBP, TYW1, UBALD2, UBE2G2, UBE2L6, UBE2Q2, UBL7, UBN1, UCHL5, UCKL1, UFM1, UGDH, UNC119, UNC5A, UNC93B1, UPP1, USP24, USP40, UTP18, UTS2B, UVSSA, VAC14, VAMP5, VIM, WDR13, WDR24, WDR36, WDR5, WDR70, WDR82, WDR86, WDR90, WFIKKN1, WHR1, WIPF3, WNT1, XKR6, XRCC3, YARS1, YDJC, YIPF6, YTHDC1, YY1, ZAP70, ZBED11, ZBTB1, ZBTB10, ZBTB11, ZBTB17, ZBTB25, ZC3H4, ZCCHC2, ZCCHC3, ZCRB1, ZCWPW2, ZFHX2, ZFY, ZFYVE26, ZIK1, ZKSCAN2, ZMYND8, ZNF121, ZNF2, ZNF232, ZNF236, ZNF248, ZNF250, ZNF264, ZNF273, ZNF274, ZNF296, ZNF367, ZNF382, ZNF383, ZNF391, ZNF469, ZNF496, ZNF526, ZNF566, ZNF568, ZNF585B, ZNF606, ZNF618, ZNF66, ZNF706, ZNF737, ZNF75A, ZNF76, ZNF804A, ZNF821, ZNHIT2, ZNRF2, ZSCAN10, ZSCAN25, ZSWIM8
Column: Supplementaryfile1.xlsx-Supplementary_Table__2-Unnamed_1

Genes (1273): A1BG, AAK1, ABCA3, ABCC1, ABCC11, ABCC3, ABHD14A, ABHD15, ABHD16B, ABHD8, ABR, ABTB3, ACAP3, ACOT2, ACOXL, ACP1, ACSS3, ACTN1, ACTR3C, ACY1, ACYP2, ADA, ADAM8, ADAMDEC1, ADAMTS13, ADARB1, ADCY4, ADGRE5, ADGRL1, ADIPOR1, ADIRF, AGA, AHDC1, AIMP1, AK6, AKAP11, AKNA, AKR1C3, ALCAM, ALG13, ALG2, ALKBH4, ALOX12B, ALPK1, AMDHD2, AMIGO2, AMIGO3, ANAPC10, ANAPC13, ANAPC16, ANGEL2, ANGPTL4, ANKMY1, ANKRD12, ANKRD34A, ANKRD36B, ANO6, ANO8, ANO9, ANP32A, ANP32E, ANTKMT, ANXA7, AP2B1, AP4M1, APBB3, APCDD1, APOBR, APOL2, APOL3, ARAP1, ARF3, ARHGAP4, ARIH1, ARL10, ARMC6, ARPC4, ARPC5L, ARSB, ASB6, ASCL5, ASGR2, ASPHD1, ATAD2B, ATF5, ATN1, ATOSB, ATP10A, ATP2A3, ATP2B4, ATP2C2, ATP6V0C, ATP6V1G2, ATP8B4, ATRAID, ATRIP, AVPI1, AVPR2, AXIN1, B3GALT9, B3GNT8, B9D2, BABAM1, BCKDHA, BCL2L1, BCL2L12, BHLHA15, BHMT, BLVRB, BOLA1, BOLA2, BOLA2B, BOP1, BPNT2, BRD10, BRD2, BRD9, BRF1, BRICD5, BSG, BTBD2, BTF3, BTG1, BTN3A1, BUB3, BUD23, BUD31, C12orf57, C14orf39, C16orf86, C19orf38, C19orf44, C19orf67, C19orf84, C1orf54, C3orf22, C4orf33, CAB39, CABP7, CACNA1A, CACNB3, CACTIN, CACUL1, CALR, CAMK2D, CAND2, CAPS, CARD9, CARS2, CASC3, CASKIN1, CASKIN2, CASS4, CAVIN2, CBARP, CBLN3, CBS, CBY3, CCDC137, CCDC157, CCDC159, CCDC18, CCDC198, CCDC27, CCDC57, CCDC59, CCDC77, CCDC91, CCND1, CCNL1, CCSER2, CD14, CD151, CD74, CDC34, CDH20, CDH23, CDHR5, CDK19, CDK6, CDKN2AIP, CDKN2C, CDKN2D, CDRT15, CENPN, CENPO, CENPT, CEP170, CEP295NL, CEP78, CERS1, CFAP73, CFLAR, CGAS, CGREF1, CHAD, CHAF1A, CHEK1, CHEK2, CHFR, CHI3L1, CHKB, CHMP7, CHRM5, CHST2, CIAO3, CIMAP1B, CIMIP2A, CKLF, CLDN4, CLDND2, CLEC16A, CLEC7A, CLIP3, CLN3, CLRN1, CLUH, CNIH3, CNOT6, CNPY3, COL8A2, COLGALT1, COPS5, COQ5, CORO1B, CRELD2, CREM, CRIP1, CRIPT, CRYZ, CSF2RA, CSF2RB, CSNK1D, CTBS, CTCF, CTU2, CUL5, CXCR3, CXCR5, CYB561D2, CYB5B, CYB5D1, CYB5R2, CYBC1, CYP1B1, CYP20A1, CYRIA, DAPK3, DBF4, DBNDD1, DCAF12, DCAF13, DCAF6, DCHS1, DCPS, DCST2, DDX31, DDX39A, DDX39B, DENND6A, DENND6B, DERL1, DERL2, DESI1, DGCR8, DGLUCY, DHFR, DHX16, DHX38, DHX8, DISP2, DMTN, DNAAF1, DNAAF2, DNAH17, DNAJB1, DNAJC11, DNAJC17, DNAJC3, DNASE1L2, DOK1, DOK6, DOK7, DPAGT1, DPM2, DRC8, DSE, DUSP6, DUT, DUX4, DYNC1LI1, EDEM1, EEIG1, EFHD2, EHD1, EIF1AD, EIF3G, EIF3I, EIF4E3, ELF1, ELMO1, ELMO3, ELMOD3, ELP5, EME2, EMILIN1, EML2, ENG, ENKD1, ENO3, ENTPD8, EOLA1, EPHX1, EPS8L1, ERCC1, ERCC3, ERCC6L2, ERLIN2, EXOC3, EXOC5, EXOC6B, EXOSC7, F2RL3, F8A3, FADS2, FAF2, FAM117A, FAM117B, FAM120C, FAM151A, FAM222B, FAM3A, FAM89B, FANCF, FAS, FBXL16, FBXL17, FBXL6, FBXO25, FBXW10B, FBXW2, FBXW4, FCGRT, FCHO1, FCRL3, FCRLB, FDX1, FECH, FEN1, FGD3, FGF22, FGFBP2, FHIP1B, FIGNL2, FKBP6, FKBP8, FLNA, FLT4, FMNL1, FNDC11, FOXH1, FOXP1, FOXP3, FOXRED1, FRS2, FSTL3, FTSJ3, FUBP3, FUT4, FUT7, G6PC3, GABPA, GABPB1, GALNT1, GALNT6, GAN, GANC, GARIN5A, GART, GAS2, GASK1B, GATAD2A, GATD3, GBP5, GCHFR, GDPGP1, GEMIN4, GET1, GINS4, GJA4, GJB3, GJB5, GJD3, GLI3, GLTPD2, GMIP, GNA11, GNA15, GNAI2, GNL3L, GOLPH3, GORASP1, GOSR1, GP5, GPANK1, GPBP1, GPR107, GPR150, GPR152, GPR174, GPR27, GPR42, GPR45, GPS1, GPT, GPX4, GRAMD1B, GRAMD4, GRAP2, GRB2, GRID2IP, GRIN1, GRIN3B, GRM6, GTF2IRD2B, GUK1, GYPC, GZMB, GZMH, H1-7, H2AC18, H2AC19, H2BC12, H2BC15, H3-4, H3C6, H4C3, HAGHL, HARBI1, HARS1, HAS1, HAS3, HBB, HCFC1, HCFC1R1, HEATR5B, HEG1, HENMT1, HEXD, HFE, HHEX, HIP1R, HIRIP3, HIVEP3, HK1, HLA-A, HLA-B, HLA-DPB1, HLA-E, HMGN2, HMGXB3, HNRNPA1, HNRNPD, HNRNPL, HNRNPM, HOOK2, HPD, HPGDS, HRAS, HRNR, HSD11B2, HSD17B1, HSH2D, HSPA12B, HSPA1A, HSPA1B, HSPA6, HSPB9, HYAL2, IARS1, ICAM3, IFFO2, IFI6, IFITM5, IFNAR1, IFT46, IGFALS, IGFLR1, IKZF2, IKZF3, IL10RA, IL12RB1, IL17RC, IL17REL, IL18BP, IL1RAP, IL1RN, IL3RA, ILF3, IMP3, IMPG1, ING5, INKA1, INO80C, INO80D, INTS11, INTS12, INTS6, IPO5, IPO7, IQCK, IQCN, IQSEC1, IRF2BPL, IRS1, ITPKB, IZUMO4, JMJD6, JMJD8, JOSD2, JUND, KANK3, KAT2B, KAT7, KCMF1, KCNG2, KCNK7, KCTD10, KCTD15, KDM3B, KIAA2013, KIF9, KLC2, KLHDC7B, KLHL14, KLHL17, KLHL21, KLHL24, KLHL41, KLLN, KLRC4-KLRK1, KRI1, KRT1, KRTAP10-11, KRTAP10-2, KRTAP16-1, KRTAP5-1, KRTAP5-2, KSR1, LAMA5, LAMTOR4, LAT, LBX2, LCAT, LCLAT1, LCOR, LEFTY1, LENG9, LGALS1, LGALS3, LHPP, LILRB1, LIM2, LIME1, LIMK1, LIMS2, LIN7A, LINGO3, LINS1, LKAAEAR1, LMBRD1, LMNB1, LONP1, LPCAT1, LPXN, LRATD2, LRFN4, LRP11, LRRC24, LRRC27, LRRC47, LRRC4B, LRRC8D, LRRC8E, LRRK1, LSP1, LUC7L2, LYPD4, MACROD1, MAF1, MAGT1, MAMDC4, MAN1B1, MAN2C1, MAP1S, MAP2K4, MAP3K2, MAPK12, MAPKAPK2, MAPKAPK3, MARVELD1, MATN1, MBTPS1, MCAM, MCAT, MCFD2, MCRIP2, ME3, MED13, MED17, MEF2D, MEFV, MEMO1, METRN, METTL25, METTL25B, MFAP4, MFN2, MFNG, MFSD11, MFSD6L, MGST2, MIB2, MICA, MICOS10, MIDN, MIF, MIGA2, MKLN1, MKNK2, MMAA, MMEL1, MMP9, MNMIP1, MNT, MOB3A, MPC2, MPDU1, MPG, MPND, MRGPRD, MRPL42, MRRF, MSC, MSH3, MTHFS, MTOR, MTURN, MTX1, MUC5B, MUC6, MUTYH, MVK, MVP, MXRA8, MYDGF, MYH7B, MYH9, MYL5, MYO7B, MYOM1, NAAA, NAGK, NARF, NARS1, NBEAL2, NBPF26, NCAPH2, NCOA1, NCR3, NDUFA13, NDUFA3, NDUFB3, NDUFC1, NDUFS1, NDUFS8, NEFM, NEU3, NFIL3, NFYC, NIBAN3, NIPAL1, NIT1, NLRP6, NNAT, NOL9, NOP16, NOP2, NOP53, NOS3, NOTCH2NLA, NOTCH4, NOXO1, NPHP4, NPM1, NPRL3, NR1D1, NR1H3, NRL, NRTN, NSD1, NSMCE2, NSMCE4A, NSUN5, NT5C, NTMT1, NTN3, NTRK1, NTSR1, NUAK2, NUDC, NUDT22, NUFIP2, NUP210, NUP62, NUTM2D, NXN, OAZ1, OAZ3, OCIAD1, OFD1, OGDH, OGT, OOEP, OR1K1, OR2A42, OR2B11, OR2T3, OR2W3, OR5C1, ORAI2, ORC4, ORMDL3, OTUD7A, OVOL3, OXER1, OXSM, P2RX4, P2RY10, P2RY11, P2RY8, P4HA2, P4HTM, PALM3, PANK2, PANX1, PANX2, PARP10, PARP9, PATJ, PAX5, PBLD, PC, PCED1A, PCIF1, PCOLCE, PCSK7, PDAP1, PDHX, PDIA2, PDK1, PDLIM4, PDZD7, PDZK1IP1, PEAK3, PELI2, PELO, PET100, PEX11G, PEX14, PGAM2, PGAP6, PGBD5, PGGHG, PGM1, PGP, PGRMC2, PHF12, PHPT1, PI4KA, PIGBOS1, PIH1D1, PIK3C3, PIK3CD, PIK3CG, PIK3R4, PIP5KL1, PIPOX, PITPNB, PKHD1L1, PKMYT1, PLAA, PLCB3, PLCH2, PLEKHJ1, PLEKHO2, PLIN4, PLK3, PLTP, PLXNA3, PMFBP1, PMS1, PNMA2, PNMA5, PNMA8B, PNPLA6, POC1B-GALNT4, PODXL2, POGZ, POLE4, POLI, POLR1A, POLR3C, POMK, POR, POU3F2, PPBP, PPFIA4, PPFIBP2, PPIA, PPIL6, PPM1A, PPP1CA, PPP1R12B, PPP1R15B, PPP1R2, PPP1R27, PPP1R7, PPP1R9B, PPP2R1B, PPP2R3B, PPP4R1, PPP6R1, PRDM16, PRELID1, PREX1, PRF1, PRH1, PRICKLE4, PRKAR2A, PRKCA, PRKCZ, PRKRIP1, PROB1, PROC, PRORP, PROZ, PRPF31, PRR19, PRR7, PRRT2, PRSS27, PRUNE1, PRX, PRXL2B, PSD4, PSKH1, PSMA4, PSMB8, PSME4, PSMG3, PSPN, PTGER2, PTOV1, PTP4A1, PTPN11, PTPN23, PTRHD1, PUM2, PUSL1, PWP2, PYCR2, PZP, QTGAL, R3HDM4, RAB11FIP1, RAB11FIP3, RAB13, RAB1B, RAB33B, RAB35, RAB3IP, RAB43, RAD9A, RAG2, RAI1, RALGAPA1, RAMP3, RANBP1, RANBP10, RANBP2, RAP2C, RAPGEF1, RARRES2, RASA2, RASA3, RASA4, RASA4B, RASSF1, RBM10, RBM27, RBM7, RBPJ, RC3H1, RCC1L, RCE1, RCOR2, RDH14, RELL2, REPS1, REPS2, RERE, RGS14, RGS16, RGS19, RHBDF1, RHOA, RICTOR, RIMBP3C, RNF103-CHMP3, RNF138, RNF166, RNF4, RNF40, ROM1, RPIA, RPL13, RPL37, RPS2, RPS6KA1, RPS6KA2, RPS6KA5, RPS6KB2, RSPH3, RSU1, RTN4R, RUMY1, RUMY2, RXFP4, RXRA, RYR1, S1PR4, SACK1A, SACK1G, SACS, SAMD4B, SAMD8, SAMD9L, SAR1B, SARAF, SARDH, SARM1, SBF1, SCARF2, SCN11A, SCO2, SCRN1, SCYL2, SDCCAG8, SDHA, SEC22C, SEC23B, SELENOF, SELENOO, SEMA6B, SERINC3, SET, SETD7, SETX, SGMS1, SGMS2, SH3GLB1, SHISA3, SHISAL2A, SHLD2, SIK3, SIRAL2, SKIC2, SLC11A2, SLC12A4, SLC16A13, SLC22A4, SLC25A22, SLC25A24, SLC25A29, SLC25A39, SLC25A5, SLC26A1, SLC27A5, SLC2A11, SLC30A1, SLC33A2, SLC34A3, SLC35A4, SLC35F2, SLC39A9, SLC3A2, SLC4A1AP, SLC5A10, SLC5A3, SLC68A1, SLC6A8, SLC7A4, SLC9A5, SLC9A6, SLX1B, SMARCB1, SMC6, SMIM10L1, SMIM32, SMPD2, SMPD4, SNAI3, SNAP47, SNAPC5, SNCA, SNRNP70, SNTA1, SNU13, SNUPN, SNX22, SOCS2, SOD2, SOX30, SOX4, SP3, SPARC, SPATA24, SPCS3, SPDYE17, SPDYE6, SPEN, SPI1, SPNS1, SPNS2, SPON2, SPOUT1, SPRTN, SPRYD3, SPSB3, SRPK1, SRPK3, SSC4D, SSR2, ST20-MTHFS, STAP2, STARD7, STBD1, STIP1, STRN, STUB1, STX16, STX1A, STX4, STX7, SUCLA2, SUMF1, SWSAP1, SYCE1, SYNE3, SYT8, SYTL2, TACSTD2, TAF1C, TAF6L, TAF8, TAGAP, TANGO2, TAS1R1, TAS1R3, TAS2R40, TATDN1, TBC1D10B, TBC1D15, TBC1D23, TBC1D2B, TBC1D31, TBX21, TCEA1, TCEA2, TCF25, TCF3, TCF4, TEDC1, TEN1, TENT5A, TERF2IP, TET3, TEX54, TG, THADA, THAP11, THAP3, THAP6, THBD, THEM6, THEMIS, THOC6, THRA, TIGD7, TJP3, TK1, TLK1, TLNRD1, TLR5, TLR9, TM7SF2, TMC8, TMED1, TMEM121, TMEM132D, TMEM132E, TMEM134, TMEM150A, TMEM175, TMEM176A, TMEM176B, TMEM184A, TMEM205, TMEM217, TMEM238, TMEM259, TMEM63B, TMEM80, TMPO, TMPRSS6, TNFAIP3, TNFRSF1B, TONSL, TP53I13, TPCN1, TPGS1, TRAF3, TRAPPC4, TREM1, TRERF1, TREX1, TRIM21, TRIM26, TRIM27, TRIM33, TRIM39, TRIM47, TRIM8, TRIR, TRMU, TRPM2, TRUB2, TSC22D1, TSHZ1, TSNAXIP1, TSPAN4, TSPO, TSSK3, TTK, TUBA1A, TUBA4B, TULP4, TWNK, TXNDC11, TXNL1, TXNL4B, TYROBP, TYW1, UBALD2, UBE2L6, UBE2O, UBE2Q2, UBL7, UBN1, UBTF, UCHL5, UCKL1, UFM1, UGDH, UNC5A, UNC93B1, UPP1, USP24, USP37, USP38, USP40, USP9X, UST, UTP18, UTS2B, UVSSA, VAC14, VAMP5, VEZF1, VIM, VPS28, WAPL, WDR13, WDR24, WDR36, WDR5, WDR70, WDR82, WDR86, WDR90, WFIKKN1, WHR1, WIPF3, WNT1, WWC3, XKR6, XRCC3, YARS1, YDJC, YIPF3, YIPF6, YOD1, YPEL3, YTHDC1, YTHDF3, YY1, ZAP70, ZBED11, ZBP1, ZBTB1, ZBTB10, ZBTB11, ZBTB17, ZBTB25, ZCCHC2, ZCCHC3, ZCRB1, ZCWPW2, ZFAT, ZFHX2, ZFY, ZGPAT, ZIK1, ZKSCAN2, ZMIZ2, ZMYM2, ZNF121, ZNF2, ZNF232, ZNF236, ZNF248, ZNF250, ZNF264, ZNF274, ZNF296, ZNF367, ZNF382, ZNF383, ZNF391, ZNF436, ZNF469, ZNF496, ZNF517, ZNF526, ZNF566, ZNF585B, ZNF606, ZNF706, ZNF76, ZNF764, ZNF776, ZNF800, ZNF804A, ZNF821, ZNF831, ZNHIT2, ZNRF2, ZRANB2, ZSCAN10, ZSCAN18, ZSWIM8, ZZEF1
Column: Supplementaryfile1.xlsx-Supplementary_Table__3-Unnamed_1

Genes (1344): A1BG, A2M, AAK1, ABCC1, ABCC11, ABHD14A, ABHD15, ABHD16B, ABHD8, ABR, ABTB1, ABTB3, ACOT2, ACOXL, ACP1, ACSS3, ACTN1, ACTR3C, ACY1, ACYP2, ADA, ADAM8, ADAMTS13, ADARB1, ADGRL1, ADIPOR1, ADIRF, ADSS2, AGA, AHDC1, AHSP, AIMP1, AK6, AKAP11, AKIRIN1, AKNA, AKR1C3, ALAS2, ALCAM, ALDH6A1, ALG2, ALKBH4, ALOX12B, ALPK1, AMIGO2, AMIGO3, ANAPC10, ANAPC13, ANGEL2, ANGPTL4, ANKMY1, ANKRD12, ANKRD34A, ANKRD36B, ANO6, ANO8, ANP32A, ANTKMT, AP2B1, AP4M1, APBB3, APCDD1, APOL3, ARAP1, ARAP3, ARF3, ARFGAP2, ARHGAP4, ARHGEF1, ARIH1, ARL10, ARL6IP1, ARMC6, ARPC4, ARPC5L, ARPP19, ARSB, ASB16, ASB6, ASCC2, ASCL5, ASGR2, ASPHD1, ATAD2B, ATF5, ATN1, ATOSB, ATP10A, ATP2B4, ATP2C2, ATP5F1E, ATP6V0C, ATP6V1C1, ATP6V1G2, ATP8B4, ATRAID, ATRIP, AVPI1, AVPR2, AXIN1, B3GALT9, B3GNT8, B4GALT5, B9D2, BABAM1, BBS2, BCAP31, BCAS4, BCKDHA, BCL2L1, BCL2L12, BEND7, BHLHA15, BLCAP, BLVRB, BNIP3L, BOLA1, BOLA2, BOLA2B, BOP1, BPGM, BRD10, BRD2, BRD9, BRF1, BRICD5, BRPF3, BSG, BTBD2, BTF3, BTG1, BTN3A1, BUB3, BUD23, BUD31, C12orf57, C14orf39, C16orf86, C19orf44, C19orf67, C19orf84, C1orf35, C1orf54, C2CD2L, C3orf22, C4orf33, CA1, CAB39, CABP7, CACNA1A, CACUL1, CALCOCO1, CALR, CAMK2D, CAND2, CAPS, CARD9, CARS2, CASC3, CASKIN1, CASKIN2, CASS4, CAVIN2, CBARP, CBLN3, CBR4, CBS, CBY3, CCDC157, CCDC18, CCDC198, CCDC27, CCDC57, CCDC59, CCDC77, CCDC91, CCL3, CCL5, CCND1, CCNL1, CCSER2, CD14, CD151, CD248, CD2AP, CD53, CD74, CD96, CDC34, CDH20, CDH23, CDHR5, CDK19, CDK5RAP3, CDK6, CDKN2AIP, CDKN2C, CDKN2D, CENPN, CENPO, CENPT, CEP170, CEP78, CERS1, CFAP73, CFLAR, CGREF1, CHAD, CHAF1A, CHEK1, CHEK2, CHFR, CHI3L1, CHKB, CHMP7, CHST2, CIAO3, CIMAP1B, CIMIP2A, CKLF, CLDN4, CLDND2, CLEC16A, CLIP3, CLN3, CLPX, CLRN1, CLUH, CNOT6, CNPY3, COL8A2, COPE, COPS5, COQ5, CORO1B, COX6B1, CREM, CRIP1, CRIPT, CROCC, CRYZ, CSF2RB, CSK, CSNK1D, CTBS, CTCF, CTU2, CUL4A, CUL5, CX3CR1, CXCR5, CXXC1, CYB561D2, CYB5D1, CYB5R2, CYBC1, CYP1B1, CYP27B1, CYRIA, DAPK3, DBF4, DBNDD1, DCAF12, DCAF13, DCAF6, DCPS, DCST2, DDI2, DDOST, DDX11, DDX31, DDX39A, DDX39B, DEF8, DENND4B, DENND6A, DENND6B, DERL1, DERL2, DESI1, DGCR8, DGLUCY, DHFR, DHX16, DHX38, DHX8, DIPK2A, DISP2, DMTN, DNAAF1, DNAAF2, DNAH17, DNAJB1, DNAJC11, DNAJC17, DNAJC3, DNASE1L2, DOK1, DOK6, DOK7, DPAGT1, DPM2, DRC8, DSE, DUSP6, DUX4, DYNC1LI1, E2F2, EDEM1, EEIG1, EFHD2, EHD1, EIF1AD, EIF2S1, EIF3I, EIF4E3, ELAC2, ELF1, ELF4, ELMO3, ELMOD3, ELP5, EMILIN1, EML2, ENDOD1, ENG, ENKD1, ENO3, EOLA1, EPB41, EPHX1, EPN1, EPS8L1, ERCC1, ERCC2, ERCC3, ERCC6L2, ERGIC1, ERN1, EVL, EXOC3, EXOSC7, F2RL3, F8A3, FADS2, FAF2, FAM117A, FAM117B, FAM120C, FAM151A, FAM222B, FAM3A, FAM43A, FAM89B, FANCF, FAS, FASTKD5, FBXL13, FBXL17, FBXL6, FBXO7, FBXW2, FBXW4, FCGR1A, FCGRT, FCHO1, FCRL3, FCRLB, FECH, FEN1, FGF22, FGFBP2, FHIP1B, FIGNL2, FKBP6, FKBP8, FLNA, FLOT1, FLOT2, FMNL1, FNDC11, FOXH1, FOXP1, FOXP3, FOXRED1, FSTL3, FTSJ3, FUBP3, FUT4, FUT7, FYCO1, G6PC3, GAB1, GABPA, GABPB1, GAK, GALNT6, GAN, GANC, GARIN5A, GART, GAS2, GASK1B, GBP4, GBP5, GCHFR, GET1, GFOD1, GJA4, GJB3, GJB5, GJD3, GK5, GLI3, GLTPD2, GLUL, GMIP, GMPPB, GNA11, GNA15, GNAI2, GORASP1, GP5, GPANK1, GPBP1, GPR107, GPR150, GPR152, GPR174, GPR27, GPR42, GPS1, GPT, GPX4, GRAMD1B, GRAMD2A, GRAP2, GRB2, GRID2IP, GRIN3B, GTF2IRD2B, GUK1, GYPC, GZMB, GZMH, H1-7, H2AC18, H2AC19, H2BC12, H2BC15, H3-4, H4C3, HAGHL, HARBI1, HARS1, HAS1, HAS3, HBB, HBS1L, HCFC1R1, HEATR5B, HELZ, HEMGN, HENMT1, HEXD, HFE, HHEX, HIP1R, HIRIP3, HIVEP3, HK1, HLA-A, HLA-B, HLA-C, HLA-DPB1, HLA-E, HMGN2, HMGXB3, HNRNPD, HNRNPL, HNRNPM, HOOK2, HPD, HPS1, HRAS, HRNR, HSD17B1, HSH2D, HSPA12B, HSPA1A, HSPA1B, HSPA4, HSPA6, HSPB9, IARS1, ICAM3, ICMT, IFFO2, IFITM5, IFNAR1, IFT46, IFT80, IGFALS, IGFLR1, IKZF2, IKZF3, IL10RA, IL17RC, IL17REL, IL18BP, IL1RAP, IL1RN, IL3RA, ILF3, IMP3, IMPG1, ING5, INKA1, INO80C, INO80D, INTS11, INTS12, INTS6, IPCEF1, IPO5, IQCK, IQCN, IQSEC1, IRF2BPL, IRS1, ITGB1BP1, ITGB2, ITPKB, ITPR2, JMJD4, JMJD8, JOSD2, JUND, KANK3, KAT2B, KAT7, KCMF1, KCNG2, KCNK7, KCTD10, KIAA2013, KIF9, KLC4, KLF3, KLHDC7B, KLHL14, KLHL17, KLHL21, KLHL24, KLLN, KLRG1, KRI1, KRT1, KRTAP10-11, KRTAP10-2, KRTAP16-1, KRTAP5-1, KRTAP5-2, KSR1, L3MBTL1, LAMA5, LAMTOR4, LAT, LBX2, LCAT, LCK, LCLAT1, LCOR, LEF1, LEFTY1, LENG9, LGALS1, LGALS3, LHPP, LILRA1, LILRB1, LILRB2, LIM2, LIME1, LIMK1, LIMS2, LIN7A, LINGO3, LINS1, LKAAEAR1, LMBRD1, LMNB1, LONP1, LPAR5, LPCAT1, LPIN1, LPXN, LRATD2, LRFN4, LRP11, LRRC24, LRRC27, LRRC47, LRRC4B, LRRC8E, LRRK1, LSG1, LSP1, LUC7L2, MACROD1, MAF1, MAGT1, MAMDC4, MAN2C1, MAP1S, MAP3K2, MAPK12, MAPKAPK2, MAPKAPK3, MARVELD1, MATN1, MCAM, MCAT, MCFD2, MCRIP2, MCUR1, ME3, MED13, MED17, MEFV, MEMO1, METRN, METTL25, MFAP4, MFN2, MFSD11, MFSD6L, MGST2, MIB2, MICA, MICAL2, MICOS10, MIDN, MIF, MIGA2, MIMS2, MKLN1, MKNK2, MKRN1, MMAA, MMEL1, MNMIP1, MNT, MOG, MORC3, MPC2, MPDU1, MPG, MPND, MPP1, MRGPRD, MRPL34, MRRF, MSC, MSH3, MTHFS, MTMR6, MTOR, MTX1, MUC5B, MUC6, MUTYH, MVK, MXRA8, MYDGF, MYG1, MYH7B, MYH9, MYL4, MYL5, MYLIP, MYO7B, MYO9A, MYOM1, NAAA, NAGK, NARF, NARS1, NBEAL2, NBPF26, NCAPH2, NCOA1, NCR3, NDFIP1, NDRG2, NDUFA13, NDUFA3, NDUFC1, NDUFS1, NDUFS7, NDUFS8, NEFM, NEU3, NFE2, NFYC, NICN1, NIPAL1, NIT1, NLRP6, NNAT, NOL9, NOP16, NOP2, NOP53, NOS3, NOTCH2NLA, NOTCH4, NOXO1, NPHP4, NPRL3, NR1D1, NR1H3, NRGN, NRL, NRTN, NSD1, NSMCE2, NSUN5, NT5C, NTMT1, NTN3, NTRK1, NTSR1, NUAK2, NUDC, NUDT22, NUDT6, NUFIP2, NUP210, NUP62, NUTM2D, OAZ1, OAZ3, OCIAD1, ODC1, OFD1, OGDH, OGT, OOEP, OR1K1, OR2A42, OR2B11, OR2T3, OR2W3, OR5C1, ORAI2, ORC4, ORMDL3, OTUD7A, OTX1, OVOL3, OXER1, OXSM, P2RX4, P2RY10, P2RY11, P2RY8, P4HA2, P4HTM, PALM3, PANK2, PANX2, PAPOLG, PARP10, PARP4, PARP9, PAX5, PBLD, PBXIP1, PC, PCCA, PCED1A, PCGF5, PDAP1, PDHX, PDIA2, PDK1, PDLIM4, PDZD7, PDZD8, PDZK1IP1, PELI1, PELI2, PEX11G, PEX14, PEX39, PGAM2, PGAP6, PGM1, PGM5, PGP, PGRMC2, PHF12, PHPT1, PI4KA, PIGBOS1, PIH1D1, PIK3CD, PIK3CG, PIK3R4, PIKFYVE, PIM1, PIP4K2A, PIPOX, PITHD1, PITPNB, PKMYT1, PLAA, PLAUR, PLCB3, PLCG2, PLCH2, PLEKHA3, PLEKHJ1, PLEKHO2, PLIN4, PLK3, PLTP, PLXNA3, PMFBP1, PMM2, PMS1, PNMA2, PNMA5, PNMA8B, PNPLA6, POC1B-GALNT4, PODXL2, POGZ, POLE4, POLI, POLR2H, POLR3C, POMK, POR, POU3F2, PPARGC1B, PPBP, PPFIA4, PPFIBP2, PPIL6, PPM1A, PPP1CA, PPP1R15B, PPP1R2, PPP1R27, PPP1R7, PPP1R9B, PPP2R1B, PPP2R3B, PPP4R1, PPP6R1, PRCP, PRDM16, PRDX5, PRELID1, PREX1, PRF1, PRH1, PRICKLE4, PRKACB, PRKCA, PRKCZ, PRKRIP1, PROB1, PROC, PRORP, PROZ, PRPF31, PRR13, PRR19, PRR7, PRRT2, PRUNE1, PRX, PSD4, PSKH1, PSMB3, PSMB8, PSME4, PSMG3, PSPN, PTGER2, PTGS1, PTOV1, PTP4A1, PTPN1, PTPN11, PTPN23, PTRHD1, PUM2, PUSL1, PWP2, PYCR2, PZP, QTGAL, R3HDM4, RAB11FIP3, RAB13, RAB1B, RAB2B, RAB33B, RAB35, RAB36, RAB43, RAD9A, RAG2, RALGAPA1, RAMP3, RANBP1, RANBP10, RAPGEF1, RARRES2, RASA2, RASA3, RASA4, RASA4B, RASSF1, RBBP6, RBM27, RBM38, RBM7, RBPJ, RC3H1, RC3H2, RCC1L, RCE1, RCOR2, RDH14, RELL2, REPS1, REPS2, RERE, RGS10, RGS14, RGS16, RGS19, RHBDF1, RHOA, RHOG, RHOH, RIMBP3C, RIPOR2, RNF103-CHMP3, RNF11, RNF138, RNF4, RNF41, RNMT, ROM1, RPIA, RPL13, RPL15, RPL29, RPL37, RPS2, RPS6KA1, RPS6KA2, RPS6KA5, RPS6KB2, RSPH14, RSPH3, RSU1, RTN4R, RUMY1, RUMY2, RXFP4, RXRA, RYR1, S1PR4, SACK1A, SACM1L, SAMD9, SAMD9L, SAR1B, SARAF, SARDH, SBF1, SCARF2, SCN11A, SCO2, SCRN1, SCYL2, SDCCAG8, SDHA, SEC22C, SEC23B, SELENBP1, SELENOF, SELENOO, SEMA6B, SERINC3, SET, SETD7, SETX, SGMS1, SGMS2, SGTA, SH2D7, SH3BGRL2, SH3GLB1, SHISA3, SHISAL2A, SHLD2, SKIC2, SLC11A2, SLC12A4, SLC16A13, SLC22A4, SLC25A22, SLC25A24, SLC25A29, SLC25A37, SLC25A39, SLC25A5, SLC26A1, SLC27A3, SLC27A5, SLC2A11, SLC30A1, SLC33A2, SLC35A4, SLC35A5, SLC39A9, SLC3A2, SLC45A4, SLC4A1, SLC4A1AP, SLC68A1, SLC6A8, SLC7A4, SLC9A5, SLC9A6, SLFN12L, SLX1B, SMARCB1, SMC6, SMIM10L1, SMIM32, SMPD2, SMPD4, SNAI3, SNAP47, SNAPC5, SNCA, SNRNP70, SNRPD1, SNU13, SNUPN, SNX22, SNX3, SOCS2, SOD2, SOX30, SOX4, SP3, SPAG9, SPARC, SPATA13, SPATA24, SPCS3, SPDYE17, SPDYE6, SPEN, SPI1, SPNS2, SPON2, SPOUT1, SPRTN, SPRYD3, SPSB3, SRPK1, SRPK3, SSC4D, SSR2, ST20-MTHFS, STAP2, STARD7, STBD1, STIL, STIP1, STRADB, STUB1, STX16, STX4, STX7, SUCLA2, SUMF1, SWSAP1, SYCE1, SYNE3, SYTL2, TACSTD2, TAF1C, TAF6L, TAF8, TAL1, TANGO2, TAS1R1, TAS1R3, TAS2R40, TATDN1, TBC1D10B, TBC1D15, TBC1D22B, TBC1D31, TBCEL, TBX21, TC2N, TCEA1, TCEA2, TCF25, TCF3, TCF4, TEDC1, TEN1, TENT5A, TENT5C, TERF2IP, TESC, TET3, TEX54, TG, THADA, THAP11, THAP3, THAP6, THBD, THEM6, THEMIS, THOC6, TIGD7, TK1, TLNRD1, TLR5, TLR9, TMC8, TMCC2, TMED1, TMEM106B, TMEM115, TMEM121, TMEM129, TMEM132D, TMEM132E, TMEM134, TMEM150A, TMEM175, TMEM176A, TMEM176B, TMEM178B, TMEM200B, TMEM205, TMEM217, TMEM238, TMEM259, TMEM63B, TMEM71, TMEM80, TMPO, TMPRSS6, TNFAIP3, TNFRSF1B, TNFRSF8, TONSL, TP53I13, TPCN1, TPD52L2, TPGS1, TRA2A, TRAF3, TRAK2, TRAM1, TRAPPC10, TRAPPC4, TRAPPC6B, TREM1, TRERF1, TREX1, TRIM21, TRIM26, TRIM27, TRIM39, TRIM47, TRIM58, TRIR, TRPM2, TRUB2, TSC22D1, TSHZ1, TSPAN4, TSSK3, TSTD2, TTK, TTYH2, TUBA1A, TUBA1C, TUBA4B, TULP4, TWNK, TXNIP, TXNL1, TXNL4B, TYROBP, TYSND1, TYW1, UBA1, UBA52, UBALD2, UBB, UBC, UBE2L6, UBE2O, UBE2Q1, UBE2Q2, UBE2V1, UBL7, UBN1, UBQLN1, UBTF, UBXN7, UCHL5, UCKL1, UFM1, UGDH, UNC5A, UNC93B1, UPP1, UQCC1, USP12, USP24, USP33, USP37, USP38, USP40, UTP18, UTS2B, UVSSA, VAMP5, VEZF1, VIM, VPS13A, VPS13D, WAS, WDR24, WDR36, WDR37, WDR46, WDR5, WDR70, WDR82, WDR86, WDR90, WFIKKN1, WHR1, WIPF3, WNT1, WWC3, XKR6, XPNPEP3, XPO7, XRCC3, YARS1, YBX3, YDJC, YIPF2, YIPF6, YOD1, YPEL3, YTHDC1, YTHDF3, YWHAQ, YY1, ZAP70, ZBED11, ZBP1, ZBTB1, ZBTB10, ZBTB11, ZBTB17, ZBTB20, ZBTB25, ZBTB48, ZC3H7A, ZCCHC2, ZCCHC3, ZCRB1, ZCWPW2, ZER1, ZFAT, ZFHX2, ZFHX4, ZFR, ZFY, ZIK1, ZKSCAN2, ZMIZ2, ZMYM2, ZMYND8, ZNF121, ZNF135, ZNF2, ZNF232, ZNF236, ZNF248, ZNF250, ZNF274, ZNF296, ZNF367, ZNF382, ZNF383, ZNF391, ZNF436, ZNF469, ZNF496, ZNF566, ZNF585B, ZNF606, ZNF66, ZNF706, ZNF76, ZNF800, ZNF804A, ZNF821, ZNF831, ZNHIT2, ZNRF2, ZRANB2, ZSCAN10, ZSCAN18, ZSCAN31, ZSWIM5, ZSWIM8, ZZEF1
Column: Supplementaryfile1.xlsx-Supplementary_Table__9-Unnamed_1

Paper: PMC12957230 (part 1 of 2)
